Gene lists read by software from the paper's tables and supplementary files (Rummagene). Names were converted to human gene symbols, whatever the organism studied; row order is not kept.

Genes (5): IL10 MX1 IFNG CSF1 GAPDH
Column: v1.xml-Table_1-Primer_Name

Paper: PMC4146652
